Paper: PMC9650353
Gene lists read by software from the paper's tables and supplementary files (Rummagene). Names were converted to human gene symbols, whatever the organism studied; row order is not kept.

Column: Table_3.xlsx-Supplemental_Table_3-Table_S3_DE_miRNA_and_target_gene_enrichment_analysis
Caption: were identified by comparing the infected and uninfected sRNA libraries ( Figure 2B and **Table S3A**)  Click here for additional data file
Genes (893): CD69, AFF1, MAPK7, SMNDC1, MIP, DDX6, ATP6V1A, LAMA3, DYRK1B, SLC12A5, TENT4B, FMR1, RBBP6, AMMECR1, PXYLP1, HK2, ZMYM2, GNAI3, PLAG1, NFATC1, DCUN1D3, HSF2, ZCCHC2, ARID4A, NR1H2, RPS6KA5, SMAP2, GPR180, EYA1, IARS1, MACIR, KLF5, SAR1B, DCUN1D4, SYNRG, MKRN1, BMPR1A, ADAMTS10, RNF11, VAV3, HEATR5A, RAP2C, SPRYD3, ARL3, CACNG8, KLHL18, OTUD4, PHYHIPL, IPO11, TRIB2, BTBD10, UBE2Q1, ZNF711, PSME4, TMOD2, DOCK4, PHACTR2, APCDD1, NKIRAS1, ZZZ3, TRIOBP, KLHL2, PTPDC1, PPP4R3B, ETV6, GIGYF2, EIF2AK3, SIX3, UBE2E3, FEM1C, ZEB2, SAR1A, PAN3, APLN, EPM2AIP1, SPTLC1, ATXN1, MAF, SH3KBP1, USF3, GNS, CNOT7, TANC1, KPNA6, IGF2R, FBXO10, BMPR2, FGFR1, NUMBL, CPEB2, KIF21A, RUNX1, SCN2A, ZBTB39, ARAP2, PLEKHB2, PLEKHA1, TMEM135, ZNF800, SNCG, JPT1, MSI2, SYNCRIP, NUFIP2, TET1, GIT2, RAB5C, CSDE1, EPB41L1, LAPTM4A, LONRF1, DENND10, LRP1B, COPS2, TGFBR2, NABP1, C1orf74, PHC3, ITGA6, ITM2B, F3, ZNF654, XRN1, CACNA1C, FBRS, MOB3B, CFL2, PDK4, CMPK1, PRRC2C, CELF2, NUAK2, RHOA, WASHC4, ANO3, VKORC1L1, C2orf42, PURB, PDE3B, RBM24, EREG, BBX, LYPLA2, FAR1, OSTM1, TMCC1, HEG1, RGMA, RIC1, PC, HSPA4L, SH3PXD2A, WEE1, RAB10, SLC35G1, TNPO1, TXNIP, DDHD1, ACVR2A, FAM3C, BRD2, SOBP, UBE2Z, NEDD4, PFN2, SDCBP, ZDHHC9, HIGD1A, PRKCE, TNFAIP1, VLDLR, BAMBI, PRDM6, CYP26B1, ZNF281, ITGB8, STAM2, GSKIP, EIF5, PTBP3, ANKIB1, BLMH, IGF2BP2, FOXP4, BCL11B, FYCO1, MGAT4A, AGO1, STRN, TBC1D9, CAB39, CSNK1G3, AHCYL2, TLL2, FNDC3A, SYNJ1, ARID3B, CDCA4, RBBP7, FRMD6, BRMS1L, SNRK, SACS, USP42, PPM1E, CCN2, NAA30, LCOR, UBE4B, PTCH1, ZFP62, ZNFX1, UBE2W, SLC17A7, AGFG1, MAP3K7, FBXL5, STK4, ARMC1, PSD3, ESR1, DIRAS2, CPD, PELI2, TEX2, RASL11B, SIX4, USP25, ZNF326, KCNH7, UBE2E1, COL12A1, ESRRG, LRP12, DENND5B, ARID4B, PLCXD3, RBBP8, ZNF367, HECTD2, ALCAM, TNFRSF21, SLC39A11, BDH1, XPO7, SLC25A15, MBNL2, LIF, CHD2, ZBTB7A, FOSL2, CHIC1, PCGF5, RBMS1, PAPPA, SRF, MSRB3, PCMT1, MED26, DESI1, LSM11, RECK, POLR3G, FBXW7, FGF9, SLC39A10, PID1, DIP2C, ZBTB4, ARFGEF1, NEDD9, TEAD1, PTPN3, LRP6, TBPL1, EVI5, UBR3, USP46, PPIP5K2, UBXN2B, TMEM100, PNN, CCNT2, BRWD1, GPR137C, UBN2, CRIM1, KMT2B, PIP4P1, ENC1, PRR15, TRIAP1, ANKRD13C, LMO4, CREBL2, SERP1, GOSR1, PPP1R21, SLC2A3, MOGS, ZC3H7B, ABTB2, ARIH1, DLG5, RCOR1, HMGCS1, AKAP13, TEAD3, CNR1, SPATS2L, DYRK1A, EFCAB14, ETV1, MCF2, ENPP5, WDTC1, VCAN, TMEM121, NAA15, BTG3, NUP50, IPMK, KIF5C, PTHLH, CYRIB, ORAI3, STRIP2, TNFAIP3, MIX23, NAA50, KRAS, SLITRK3, PPM1A, NBEA, PHF20, CELSR2, KDM2A, INSR, STRN3, TMEM64, ATXN2L, BDNF, TARDBP, KLF12, PTPN11, MPP3, RUNX1T1, ONECUT2, STK17B, COL5A2, SETD3, RSRP1, PPFIA3, PRPF40A, FLOT2, PDCD4, DPYSL5, VEGFA, FOXH1, FRS2, PLEKHA3, SMAD7, SORBS2, UBTD2, FOXP1, MAPK4, MEF2D, TSPAN5, MIPOL1, BBC3, DLL1, CDK14, INO80D, ZDHHC16, ANKRD50, CBX7, CDC42SE2, GPATCH8, CDK6, PAG1, MIB1, PAPOLG, NPR3, CALM1, RGS4, MYH9, BTBD7, RAB9A, CTDSPL, ATXN7L1, RNF125, MLLT3, NRG1, SIAH1, MYO6, DYNC1LI2, ZFAND4, BORCS6, PIK3R1, STXBP1, SPRED2, DERL2, CPEB3, LASP1, RSRC2, GIGYF1, PPP3R1, BTG2, CCDC88A, PPP6R2, YPEL2, QKI, PTPRR, ZNF449, TRAPPC8, SRSF11, DYNC1I1, PDIA6, EBF1, FBXO21, PFKP, ATL2, CDK8, CRELD1, RSBN1, KLHL20, BACH2, ZBTB18, SNX6, KIF5A, BTRC, KCMF1, TGFBR3, MAGI2, CSNK1A1, TLK1, SATB2, CREBZF, REEP3, EPHA4, TMEM255A, CCND2, FBXL3, TSC22D3, SH3BP4, YWHAH, CLCN5, LBH, CSRNP3, AXIN2, NPAS2, ATP8A1, RAB13, KDM5B, SIRT1, CREB5, CNOT6L, BCL2L2, PTPN12, SOX12, RPS6KA3, MAP3K1, N4BP1, CNKSR3, LARP4, RAB22A, SALL1, TTPA, VASH2, SUN2, CLOCK, SP3, CADM2, BHLHE22, ZC3H15, TRAM2, RAB5B, YTHDC1, CDK2, NF1, NAA25, XYLT1, CUL4A, SLC12A6, LDLR, HCFC2, E2F3, OLFML2B, ATG16L1, GAB1, NREP, NECAP1, ASAP3, ELL, CHD1, ZNF148, AEBP2, RHOC, CAPRIN2, SLC20A2, C1orf21, PDCD10, RASGEF1B, POLR3F, MAP2K1, CALD1, FNDC3B, NEURL1, PRKG1, PPP6C, BCLAF3, RCAN1, GXYLT1, DMTF1, SGK1, STAC, KCTD15, VMA21, SLC38A2, PURA, GID8, IGF1, MASTL, LUZP1, ASB6, CBFB, NUP35, TRIP10, PPP2R3C, MAP7, SOCS6, CHRM2, GOLM1, PTGFRN, AREL1, RAI14, TIMM22, RABGAP1, SIK3, CDK17, PKD2, CACUL1, EGLN1, SPRED1, ATAD2, EGLN3, LIMA1, DICER1, DNAJB4, TBKBP1, NCOA1, ANKRD52, NEDD4L, MACF1, THRB, TMEM248, GCLC, MBNL1, ARMC8, VSX1, RYBP, PLAGL2, FAM229B, CDC42, ATP1B1, INTS6, CASK, RNF217, HACD2, PHF6, GCNT1, SLC7A11, KDM7A, VASH1, ZNRF2, FMNL3, GPR6, TMEM170B, RBL2, THBS1, CTNND1, CAPZA2, ADAMTS5, TLE4, FAM91A1, RASSF5, PEX13, SCN1A, LSM14B, IRF2, RSPO3, MYT1L, CYB561D1, SEPTIN2, NR4A3, NDST1, MET, ASH1L, SYT3, HIF1A, TNS3, PAFAH1B1, NUDCD2, KLHL28, AHCYL1, IPPK, TRAPPC14, METAP1, NDEL1, HERC2, ZFYVE9, ARHGAP5, PRRG1, CC2D1B, FJX1, STK38L, ZFPM2, C2CD2, FAM117A, TPM3, TGIF2, EHMT1, CACNA2D1, ZBTB34, SMG1, RORA, TCF20, MTF1, ADAM19, GLI3, YPEL5, VAPB, PIP4P2, ID1, IGFBP5, RNF138, IRGQ, ABHD14A, RNF38, TWF1, HMGA2, PARD6B, TNRC6B, HYCC2, KIF23, TOR1B, ZNF827, SMAD2, PRRT2, CCND1, PPM1D, TMEM260, DCP1A, KLHL15, CHPT1, RRAGD, MED12L, LIN28A, SINHCAF, SCN8A, PEX5L, EMSY, KCND1, USP15, C2CD5, HELZ, FCHSD2, AKT3, SOWAHC, MYB, RAB11FIP2, DYRK2, UPF2, NPAT, HMGA1, NR4A2, KAT7, ERI1, TENM1, RUFY2, SAMTOR, ECHDC1, SPOPL, ZNF622, WDR37, E2F1, BRWD3, GLIS3, ZFYVE26, NOTCH1, MAP7D1, NR2C2, AQP3, TBC1D20, ANKFY1, CAD, PHF19, CDKN1A, GPR63, GPC6, AMMECR1L, MBOAT2, PTPN4, ATG2B, MAB21L1, CNKSR2, STAT3, CHD9, MOB4, TMEM47, CPEB4, RMND5A, MYLK, GAREM1, AP1AR, FRYL, TUB, FGD4, COBLL1, RIMS3, KLC2, HTR2C, ADAM9, ADAMTS3, MRTFB, CLCN3, CAMK2N1, TNKS2, CROT, MYBL1, SHOC2, DAAM2, AMOT, KCNA1, STOX2, PRKACB, MAP1B, SNX3, YPEL4, MAPK1IP1L, SMARCC2, EDA, SOCS5, OGT, AGO4, IGFBPL1, XYLT2, ARNT, SLC16A2, NFAT5, PBX3, FAF2, CLDN12, TRIM36, RGMB, NTN4, AMER1, CRLF3, NDFIP1, ZBTB47, CDK19, TRIM8, HIF1AN, GLRB, NOVA1, ZNF704, ATP10A, CHD6, PLSCR4, MEX3C, CCNJL, GALNT7, CHEK1, SUCO, TTPAL, SH3GL2, KCNJ2, CAPRIN1, VTI1B, BNIP2, EZH1, CBX5, ZNF512B, ZCCHC3, STXBP3, PPP2R5B, MFN2, ZBTB10, SLC9A6, MKNK1, FCHO2, ZHX1, EVA1A, PLEKHF2, VPS4A, GPD2, PAWR, ACTR1A, CEP97, HBP1, GRIN2A, CUL2, E2F5, PDCD1LG2, FNBP1L, SALL4, MEDAG, HSF5, CDK16, MAP3K2, BCL2L11, PATJ, SECISBP2L, STIM2, TSG101, SLC25A22, NPAS3, NXT2, ZC3H12C, GMPR, FERMT2, JAKMIP2, TRIM2, CEP85L, DCBLD2, KIF3B, LATS2, FGF7, ETNK1, SSH2, SLC30A8, RASAL2, RNF145, ATP11C, CREBRF, ARHGAP12, AZIN1, EPHA7, ENY2, GUCY1A1, CCDC6, GABRG2, ARHGAP26, ADD3, DENND1B, ATP13A3, PHC2, AQP11, SLC40A1, ZBTB44, PNISR, CEMIP2, ST8SIA4, MINK1, ATM, SCOC, ABL2, DIP2B, GPM6A, CCNG2, RNF44, EIF5A2, MAP3K9, ITPRIPL2, NFIA, PDE4D, FGF2, LHX6, USP8, NR3C1, HIPK1, MTMR4, PHF2, FASN, ACVR2B, SUSD6, BTLA, CHST10, ASXL2, HMBOX1, CDC37L1, LIN54, WIPI2, HIPK2, CLIP4, PDE8B, GPCPD1, OXR1, USP3, RNF128, MDGA1, WWC3, AFF4

Column: Table_3.xlsx-Supplemental_Table_3-Unnamed_3
Caption: were identified by comparing the infected and uninfected sRNA libraries ( Figure 2B and **Table S3A**)  Click here for additional data file
Genes (628): PAIP1, EBPL, CORO1C, HOXB4, MET, GATAD2B, FUBP1, SH3RF1, SH2D3C, GPX8, GALNT1, MAF1, RHOQ, RNF38, HSD11B1, SOX6, ACTN4, MNT, SEC61A1, MICU3, ATP1B1, LHX8, BSCL2, TMEM243, KLHL18, TSTD2, SNAI2, NOVA1, CUL2, ZNF280C, GRHL2, SNX2, BRWD1, MASP1, HACE1, KIF5B, GCH1, MSL1, CDIP1, NFAT5, CITED2, LPP, DDX5, NBEA, PHAX, MPPED2, UBE2H, ATF2, AEBP2, CD164, DNAJC7, NICN1, ARFIP1, RHOT1, KLF10, NRG1, EIF4E3, FBXO30, PPIB, SLC39A10, NEDD4L, MOB1B, CBLN4, TMF1, FBXO33, SRSF1, STK38L, NHS, PRRC2C, ECE1, PLAGL1, SMAP1, USP33, SMARCA2, RORA, FAM184A, ABCB7, ATXN7L2, PLEKHA3, HERPUD1, YWHAB, CPED1, TPM3, AFF3, RAP1A, PTP4A1, NFE2L2, SLC35F3, TCF7L2, TSC22D2, ONECUT2, MAP4K3, UNC119B, EML1, ALDOA, SEC63, CADM1, ARID4B, TSPAN4, STK24, CDK14, CASK, MIF, CTDNEP1, ELOF1, FUBP3, HS3ST3B1, CNR1, ETS1, MAL2, FNDC3A, SETD7, IGLON5, TVP23B, ZC3HAV1, TMTC2, FOXO3, ST6GALNAC4, MINPP1, RNF144A, TPM4, RGL2, TMEM167A, KGD4, LAMC1, PDE3A, ARHGAP5, LCOR, SREK1, MYF5, ATG13, BOD1L1, APBB3, SP5, CABLES2, RERG, ZNF800, NUP50, ARSJ, NR2C1, SYNJ1, AP1G1, TEAD1, IGF1, TNPO1, ZNF652, RIMS1, CCND2, DDHD1, ZNF281, MSANTD2, EFNB2, LRP1B, RHOA, FRYL, QKI, FEM1C, UBE4A, HDAC4, FRS2, GCLC, MATR3, G6PC3, TUB, CDC42BPB, NEGR1, KCNJ2, PRKX, VEGFA, ZBTB4, CD2AP, PAIP2, MED13, KMT2A, SEC62, TCF21, WWP1, PTEN, SLC25A30, ARHGAP12, BAG2, BET1, UBR1, FCHO2, LRATD2, TIMP3, MYLK, GPR137C, RSBN1, JARID2, BEND4, TOB1, CDC37L1, SPTBN1, PHF6, LASP1, HNRNPH3, SOCS6, CTTNBP2NL, CANX, E2F5, CNEP1R1, IRS1, RSF1, VMP1, UBE2N, ZBTB43, HNRNPU, SERP1, MTMR10, GPD2, ANXA2, AK4, LUZP2, MED12L, IGF2BP3, CD320, AHR, NDRG3, DUSP4, HMGN1, EMC4, TANC1, MAGI2, MARK1, GPR153, CCNG1, DCP1A, ACTC1, SMARCB1, SS18, POPDC1, LRCH1, FIGN, SACS, FOXO1, KANK4, POGLUT1, AZIN1, ROBO1, RRBP1, GPAM, FAM91A1, PUM2, NXT2, ARHGEF12, CALM3, FUNDC2, MED14, RNF138, BRPF1, NGFR, ATP6V1A, HOXD8, SEC24A, KDM2A, OTULIN, PLAG1, HAT1, PIK3C2A, ZNF148, PIP4K2A, C2CD5, RASA1, UBE2D1, SOCS1, SMAD2, CCNG2, BAZ2B, AKIRIN1, ADSS2, CLCN3, SLC52A2, HSPD1, SYT1, IGSF5, DENND2B, CCAR1, FBXW7, MEGF11, GREM1, NAA15, BTBD1, AMMECR1L, SPAG9, YWHAZ, WDR1, CAAP1, MECOM, SZRD1, HNRNPK, CD69, SEC22A, TAGLN2, FOXP1, BTBD7, CSF1, CNN3, TTC39A, MBTD1, AK2, MIPOL1, ANKRD29, SPTY2D1, MED1, NAA50, RFXAP, DCX, KCNK2, STIM2, SH3BGRL2, CSPG5, RCOR3, TGFBR1, CPEB1, PHB1, MMD, ADPGK, PAX9, CPSF6, MBNL1, RNGTT, STK35, SLC35B4, FBXL3, SLC6A1, GJA1, RERE, CCDC186, TBC1D15, KTN1, ANXA4, EIF1AX, CAMSAP2, ZFX, SOX11, SOX5, UNC13C, CREBL2, ZBTB41, CAB39, MED28, PTPRB, STC1, LDB2, PLEKHB2, CHSY1, MAPK6, ANKIB1, UCHL3, RPS6KA5, COL6A6, SPRY2, STAG1, TBC1D10B, BMI1, ADAMTS5, BACH2, MEIS2, GAS7, PLPPR4, SLC25A22, REV3L, KCNIP3, ACVR2A, WEE1, RET, PRKD1, RCAN2, PRDM8, GATA6, AFF4, ADGRB2, EPO, NPEPPS, KITLG, TMEM178A, LMX1A, CTDSPL2, CDK17, PDCD10, MEOX2, MARCHF6, PFN2, PIGS, TNKS2, SMIM14, MIEF1, BTAF1, CCDC97, PALS1, SLC7A1, BAZ2A, ADGRA3, TNPO2, TUT4, DHX15, THAP12, CAPRIN1, PDE10A, DCP2, ITGAV, PTPRG, FN1, SETD2, PRKRA, EFCAB14, GLCCI1, SLC6A5, AKAP11, MRTFB, TTC7B, PRPF40A, CLIC5, PDGFA, PDK4, THBS1, DIAPH2, MOSMO, EPAS1, GRAMD2B, HOXA13, UHMK1, SULF1, RETREG3, H3-3B, CCDC6, H3-5, TBC1D9B, LBH, FOXP2, EIF4E, PDE7B, CBL, SMURF2, PDCD4, HSP90B1, SREBF1, ABHD2, CIT, WDR48, TMX1, TGFBR3, HNRNPA3, EMSY, SOCS5, GPR6, ATP13A3, OTUD4, TMEM25, NUCLEOLIN, C2orf69, G6PD, ZFHX3, YWHAQ, MAB21L1, CCNT2, RARB, SLC10A7, TMEFF1, VEGFC, RPS6KB1, HYCC1, CERS2, ZNF827, ZFP36L2, UBR5, EYA4, RAP1B, RICTOR, NEUROD6, PTPN4, UST, DCUN1D4, FAM199X, SGCE, BTG3, ISL1, ADGRB3, NEK2, FNDC3B, VAMP4, PCGF3, TCF12, SH3BGRL3, SLC71A1, CLIC4, HACD3, RIMOC1, ANKRD13C, NT5C3A, CHD9, CUL4A, TPPP, WBP1L, CA10, UBE2E2, FKBP5, SRSF9, RSBN1L, PSMB8, ANP32B, VPS54, LEPROT, TCEANC2, CLIC1, PDIA5, SEPTIN2, ARRDC4, SLC44A1, ARF3, YPEL2, TAFA1, ATP8A1, AP1S1, LIN7C, GTF2A2, XPR1, MON2, CLPP, MXD1, MASTL, SMARCC1, PDHX, TWF1, RYBP, ARCN1, BAG4, DCAF7, CTNND2, RNF128, SRSF3, G3BP2, CS, TRIM2, ACAP2, NDFIP2, OCLN, RCN2, KCNK10, TRIM36, RNF182, RELN, HOXA9, RNH1, EDN1, EFR3A, FOXQ1, SLC24A2, RAD21, ZC3H12C, BDNF, MINDY2, NRBF2, SP1, RIT2, ZFPM2, PLK2, PRP4K, SLC25A34, KMT2E, COPS7B, SOS1, NPAT, LRP12, PDE7A, DICER1, KDM7A, ARMC8, HMGB3, PAX3, BTBD3, DOCK3, NOL4L, RAB5A, NEXMIF, ELAVL2, CBX3, NREP, TMSB4X, CPEB2, DR1, POGZ, ASH2L, CCNYL1, ARFGEF1, ZFP36L1, BTG2, STC2, PPP1CC, WNK1, JAG1, ALS2, NAV2, PIK3R1, SPRED1, CCSAP, ZNF236, RND3, HIPK1, SLAIN1, SPATS2L, TMCC1, KIF2A, ARID2, SLC12A6, CTDSP2, XPO6, P4HA1, PICALM, ABHD17B, CASC3, UBE2W, KAT6A, PRKCE, SLC41A1, POGK, AGO1, RNF111, VANGL1, DGKH, PDIK1L, MYCN, CLTC, ESR1, NALF1, ZCCHC14, SGMS1
